Paper: PMC13728971
Source: Rummagene, which extracts columns of genes from supplementary tables. Genes are given as human symbols even where the study used another organism, and not in the table's order.

Column: v1.xml-TABLE_2-Genes
Genes (12): ABCB11, SLC25A3, ATP7B, MYO5B, ABCB4, DCDC2, HSD3B7, SERPINA1, CFTR, SKIC3, ABCC2, ATP8B1
